Paper: PMC3759918
Source: Rummagene, which extracts columns of genes from supplementary tables. Genes are given as human symbols even where the study used another organism, and not in the table's order.

Column: ijms-14-16402.nxml--SNP_allele_db_SNPAccession_no
Genes (6): CYP2C19, CYP2C8, CYP2C9, CYP2J2, P2RY12, RLN2
